Paper: PMC3635019
Gene lists read by software from the paper's tables and supplementary files (Rummagene). Names were converted to human gene symbols, whatever the organism studied; row order is not kept.

Column: fgene-04-00064.nxml--Gene_symbol
Caption: list of genes identified by Sylamer and the list of pathways significantly affected by miR-**2**  Genes individually validated as miR-221 targetsRB1APAF1ANXA1WEE1CTCFFASLG
Genes (6): ANXA1, APAF1, CTCF, FASLG, RB1, WEE1

Column: DataSheet5.XLSX-Suppl_Table_5-Unnamed_2
Caption: Overall, 125 genes identified by Sylamer (19.9%) were also predicted by online algorithms (Table **S5**)  miR-221 targets from Sylamer analysis and their prediction by three online algorithms  Click here for additional data file
Genes (127): ADAMTSL1, AIDA, ALDH1A1, ANXA1, AP3B2, AP3M1, ATAD2B, ATOSA, AUTS2, BBC3, BCHE, BMF, BMI1, BRWD1, BZW1, CCN1, CCT5, CDKN1B, CDKN1C, CEP89, CHD5, CNOT2, CNTRL, CPEB4, CPNE8, CREBZF, CSNK2A1, CTCF, DACH1, DCUN1D1, DDX3Y, DKK2, DNM3, DOCK10, DPH6, DVL2, EFNA1, EIF3J, ENOX1, EOGT, ERBB4, ETS2, FANCD2, FBXO22, FNDC3A, FOS, GDF9, GDI2, GNAI3, GPRC5B, GRIP2, HECTD2, HEG1, HSPA8, IFRD1, IGF2BP2, IKZF4, IRF2, KANSL1, KBTBD6, KDSR, KLF12, LRRCC1, LYSMD1, MARCKS, MBD2, MCOLN3, MDM2, MIA3, MIER3, MPZL1, MRPS7, MSN, MYLIP, MYO10, MYO1C, MYOD1, NAPA, NBEAL2, NFIB, NFYB, NOVA1, PCDHA11, PGBD3, PHF2, PLCL2, PPIL1, PRPS1, PTGR3, PTPRK, RAB18, RAB1A, RAD51, RALGAPA1, RIMS3, RNF4, RNF44, SDC2, SH3BP4, SHLD2, SKIC8, SLC35A4, SLC66A3, SPCS2, ST6GAL1, TCF12, TCF4, THBS1, THRB, TIAM1, TIMP3, TLNRD1, TMEM185A, TOX, TRAF2, TRDMT1, TRPS1, UPF1, VGLL4, WSB2, YTHDC1, ZFAND5, ZFP36, ZNF181, ZNF207, ZNF385A, ZNF652

Column: DataSheet4.XLSX-Suppl_Table_4-Unnamed_1
Caption: and six were found slightly up-regulated (Dicer, BIM, NLK, PTEN, REDD1, and Ets1) (Table **S4**)  Previously validated miR-221 target genes in Sylamer analysis  Click here for additional data file
Genes (28): APAF1, BBC3, BCL2L11, BMF, CDKN1B, CDKN1C, DCUN1D1, DDIT4, DICER1, DIRAS3, DVL2, ESR1, FOXO3, KHDRBS2, KIT, MDM2, NLK, PTEN, PTGR3, RALGAPA1, SEC62, SEMA6D, SLC4A4, THRB, TIMP3, TNF, TRPS1, ZFPM2

Column: DataSheet3.XLSX-Suppl_Table_3-Unnamed_1
Caption: of at least one seed complementary region for miR-221 in 602 genes (33.4%) (Table **S3**)  Targets with at least 1 complementary region to miR-221 seed  Click here for additional data file
Genes (579): ABCC5, ACADM, ACOX1, ACSL3, ADAM8, ADAMTS14, ADAMTS7, ADAMTSL1, ADIPOR1, AIDA, AKAP13, ALDH1A1, AMIGO3, AMOTL1, ANKS6, ANXA1, AP1S3, AP3B2, AP3M1, APAF1, APLN, APLP2, APOL2, APOLD1, ARAP2, AREL1, ARHGAP17, ARL4A, ARNT, ARRDC4, ATAD2B, ATM, ATOSA, ATP2A2, ATXN1L, AUTS2, BAALC, BAG3, BAZ2B, BBC3, BCHE, BCLAF1, BEAN1, BICD2, BMF, BMI1, BMP6, BMP8B, BPNT2, BRD8, BRD9, BRWD1, BTBD3, BZW1, C18orf32, C19orf12, C1S, C1orf198, C2CD4A, C2CD4C, C5orf24, C6orf89, CA13, CAMKK1, CAPN7, CBFB, CBLB, CBX5, CCDC149, CCDC150, CCN1, CCN2, CCT5, CD2AP, CD8A, CDC40, CDC42EP3, CDH2, CDKN1B, CDKN1C, CEP89, CFAP298, CHD5, CHFR, CHGB, CHRNA5, CHURC1, CIAPIN1, CLASP2, CLDN12, CLEC4M, CLINT1, CMIP, CMTM3, CNOT2, CNTRL, COL20A1, COL21A1, COL26A1, COLEC11, COPZ1, CORO1C, CPEB4, CPNE8, CPSF6, CPT1A, CREBZF, CRTC1, CSNK2A1, CSTF2T, CTCF, CTSB, CTSC, CTTN, CUX2, CXADR, CYCS, CYFIP1, CYP24A1, CYTH3, DAAM2, DAB1, DACH1, DACT1, DCAF12, DCBLD2, DDIAS, DDX19A, DDX3Y, DENND2B, DEPTOR, DGKI, DHCR24, DHX15, DIRAS1, DKK2, DNAJB6, DNAJC18, DNM3, DOCK10, DPH6, DPP8, DPY19L1, DPY19L3, DPYSL2, DTX3L, DVL2, DYNC1LI2, DZANK1, E2F3, EBF3, ECPAS, EDNRA, EEF1AKMT2, EFNA1, EFNB2, EIF2AK1, EIF2AK3, EIF3J, EIF4EBP2, EIF5A2, ELOA, ELOVL6, EN1, ENOX1, ENPP1, ENPP5, ENTPD7, EOGT, ERBB4, ERCC4, ESRP2, ETNK1, ETS2, ETV3, EXOC7, EXOSC2, EXOSC6, EYA4, FAM81A, FAM8A1, FANCD2, FBN2, FBXO22, FBXO28, FBXO31, FBXO41, FBXO7, FERMT2, FERMT3, FKBP5, FNDC3A, FNIP2, FOS, FRAT2, FYTTD1, GABBR2, GALNT10, GDF9, GDI2, GEM, GHR, GLOD4, GLT8D2, GNAI3, GNS, GOLGA1, GPD1, GPRC5B, GRIA2, GRIP2, GSPT1, GTF2E1, HAP1, HDAC4, HECTD2, HEG1, HFM1, HIPK2, HIVEP1, HMGCR, HNRNPA0, HNRNPH3, HNRNPU, HOOK1, HOOK3, HOXB5, HSPA8, HYOU1, IFRD1, IGF2BP2, IKBKB, IKZF4, IKZF5, IL17D, ING3, INPP5A, INPP5B, INTS2, INTS4, IRF2, ISCA1, ITGA1, ITGA9, ITPR2, JAK3, JRK, KANK4, KANSL1, KBTBD11, KBTBD6, KBTBD8, KCND3, KCTD21, KDELR2, KDSR, KERA, KIAA0586, KIAA1549, KIF14, KLF12, KRT31, LGI3, LHFPL2, LIFR, LNPEP, LONP2, LPCAT1, LRRCC1, LSAMP, LYNX1, LYSMD1, LYSMD2, LYST, MAK16, MAML1, MAMLD1, MAPK8, MARCKS, MARS2, MARVELD2, MBD2, MCMBP, MCOLN3, MDM2, MIA3, MICAL3, MIER3, MIS12, MKI67, MKLN1, MMP1, MMP19, MOAP1, MOB4, MPZL1, MRPL50, MRPL57, MRPS30, MRPS7, MRTFB, MSL1, MSN, MSRB3, MTHFR, MTMR2, MXD4, MYB, MYLIP, MYLK, MYO10, MYO19, MYO1C, MYOD1, MYOG, NAA25, NAA60, NALF2, NAPA, NAV3, NBEAL2, NCK2, NDFIP2, NDUFAF6, NFATC3, NFIB, NFYB, NHLRC3, NKTR, NOVA1, NPTX1, NRXN3, NXPH1, OSBPL10, OSGIN2, OSTM1, PAICS, PAK2, PALLD, PANK3, PARP9, PATJ, PATZ1, PAXIP1, PCDH9, PCDHA11, PCDHB15, PDXK, PELI1, PEX1, PFKFB2, PGBD3, PGGHG, PGGT1B, PHC1, PHC2, PHF2, PHLDA1, PHTF2, PIK3CD, PLCL2, PLEKHA2, PLEKHA3, PLEKHG1, PLEKHG4B, PLK2, PLXDC2, PNN, PODXL, POLR1B, POLR1D, PPFIBP1, PPIAL4A, PPIL1, PPM1E, PPP1R26, PPP6C, PRAC1, PRDM16, PRKCH, PRPS1, PRR13, PRRT1, PRSS23, PRSS8, PRUNE1, PTAR1, PTGER2, PTGR3, PTK2, PTPN1, PTPRK, PYGO1, PYROXD1, RAB11FIP4, RAB15, RAB18, RAB1A, RAB32, RAB3B, RAD51, RADX, RAG1, RAI14, RALGAPA1, RAN, RANBP6, RAPGEF3, RAPGEF6, RASSF8, RB1, RBMS1, RBMXL1, RBPMS2, RBSN, RC3H1, RCC2, RECK, REV3L, RGMB, RGS20, RIMS3, RNF2, RNF4, RNF44, RNGTT, RNPS1, RPL27A, RPS23, RREB1, RRM2, S1PR3, SACK1D, SCD5, SDC2, SDCBP, SEMA3C, SERTAD4, SETD1A, SF3A1, SF3B4, SFRP1, SH3BP4, SH3RF3, SHLD2, SHMT1, SHQ1, SIPA1L2, SIX6, SKA3, SKIC8, SLC10A7, SLC19A1, SLC24A1, SLC24A4, SLC25A43, SLC25A45, SLC30A4, SLC35A4, SLC35F6, SLC39A8, SLC39A9, SLC45A3, SLC46A1, SLC47A1, SLC60A1, SLC66A3, SLC6A15, SLC6A19, SLC6A9, SLC7A6OS, SLCO3A1, SLK, SNAP23, SNAP29, SNN, SOX3, SPCS2, SPIN4, SPRY4, SRGAP1, SRSF10, SSR3, ST6GAL1, STK10, STK17B, SUN2, SUSD5, SVIP, SYAP1, TAF3, TANC2, TASOR, TBC1D12, TBXT, TCF12, TCF4, TESMIN, THBS1, THG1L, THRB, TIAM1, TIMP3, TLN2, TLNRD1, TMEM169, TMEM185A, TMEM198, TMEM218, TMEM245, TMEM25, TMEM87A, TNPO2, TOR1AIP1, TOX, TRAF2, TRARG1, TRDMT1, TRIM14, TRIM35, TRPS1, TRUB1, TSEN54, TSPAN12, TSPAN15, TSPAN3, TTC7A, TTLL12, TTLL4, TULP4, TXNDC12, UBE2N, UBE2V2, UBR1, UBXN2A, UNC13A, UPF1, UTP25, VAPB, VDR, VGLL4, VPS52, VPS53, WASF3, WASL, WDR35, WDR48, WDTC1, WEE1, WLS, WSB2, WWC3, XPO4, YTHDC1, ZBTB33, ZBTB5, ZC3H7B, ZCRB1, ZDHHC21, ZDHHC8, ZFAND5, ZFP36, ZMIZ1, ZMYM2, ZMYM4, ZNF181, ZNF207, ZNF22, ZNF25, ZNF275, ZNF35, ZNF385A, ZNF431, ZNF596, ZNF618, ZNF652, ZNF714, ZNF747, ZSCAN31

Column: DataSheet3.XLSX-Suppl_Table_3-Unnamed_3
Caption: of at least one seed complementary region for miR-221 in 602 genes (33.4%) (Table **S3**)  Targets with at least 1 complementary region to miR-221 seed  Click here for additional data file
Genes (394): ACADM, ACSL3, ADAMTSL1, ADIPOR1, AIDA, AKAP13, ALDH1A1, AMIGO3, AMOTL1, ANKS6, AP3B2, AP3M1, APAF1, APOLD1, ARAP2, AREL1, ARHGAP17, ARNT, ARRDC4, ATAD2B, ATM, ATOSA, BAALC, BAZ2B, BBC3, BCHE, BCLAF1, BEAN1, BMF, BMI1, BMP6, BMP8B, BRWD1, BTBD3, BZW1, C18orf32, C19orf12, C1orf198, C2CD4A, C5orf24, C6orf89, CA13, CAMKK1, CAPN7, CBFB, CBLB, CBX5, CCDC149, CCN1, CCT5, CD2AP, CD8A, CDC40, CDH2, CDKN1B, CDKN1C, CHFR, CHGB, CHURC1, CIAPIN1, CLDN12, CLINT1, CMIP, CNOT2, CNTRL, COL20A1, COL21A1, CPEB4, CPNE8, CPSF6, CPT1A, CREBZF, CSNK2A1, CSTF2T, CTCF, CTSC, CTTN, CUX2, CXADR, CYCS, CYTH3, DAAM2, DACH1, DCAF12, DCBLD2, DDIAS, DDX3Y, DENND2B, DKK2, DNAJB6, DNM3, DPH6, DPP8, DPY19L1, DPY19L3, DTX3L, DVL2, DYNC1LI2, DZANK1, E2F3, ECPAS, EDNRA, EEF1AKMT2, EFNB2, EIF2AK1, EIF2AK3, EIF3J, EIF5A2, ELOVL6, ENOX1, ENPP5, ENTPD7, EOGT, ERBB4, ERCC4, ESRP2, ETS2, ETV3, EXOSC6, FANCD2, FBN2, FBXO22, FBXO28, FBXO31, FBXO7, FERMT2, FERMT3, FKBP5, FNDC3A, FNIP2, FOS, FRAT2, FYTTD1, GDF9, GDI2, GEM, GHR, GNAI3, GNS, GOLGA1, GPRC5B, GRIA2, GRIP2, GTF2E1, HAP1, HECTD2, HEG1, HIPK2, HNRNPA0, HNRNPH3, HNRNPU, HOOK1, HOOK3, HSPA8, HYOU1, IFRD1, IGF2BP2, IKBKB, IKZF4, IKZF5, ING3, INTS2, INTS4, IRF2, ISCA1, ITGA1, ITGA9, ITPR2, JAK3, KANK4, KANSL1, KBTBD11, KBTBD6, KBTBD8, KCND3, KCTD21, KDSR, KIAA0586, KIAA1549, KIF14, KLF12, LGI3, LHFPL2, LIFR, LNPEP, LONP2, LRRCC1, LYNX1, LYSMD1, LYST, MAK16, MAML1, MAPK8, MARCHF5, MARCKS, MARVELD2, MBD2, MDM2, MIA3, MICAL3, MIER3, MIS12, MKI67, MMP1, MMP19, MOAP1, MPZL1, MRPL50, MRPS7, MSL1, MSN, MSRB3, MTMR2, MYB, MYLIP, MYO10, MYO1C, MYOD1, MYOG, NAA25, NALF2, NAPA, NAV3, NDFIP2, NFATC3, NFYB, NHLRC3, NKTR, NOVA1, NXPH1, OSBPL10, OSTM1, PAK2, PALLD, PANK3, PARP9, PATJ, PAXIP1, PCDH9, PCDHA11, PELI1, PEX1, PGBD3, PGGT1B, PHC2, PHF2, PHTF2, PIK3CD, PLCL2, PLEKHA2, PLEKHG1, PLEKHG4B, PLK2, PODXL, PPFIBP1, PPIL1, PPM1E, PPP6C, PRAC1, PRDM16, PRKCH, PRPS1, PRR13, PRSS23, PRSS8, PRUNE1, PTAR1, PTGER2, PTGR3, PTK2, PTPRK, PYGO1, PYROXD1, RAB15, RAB18, RAB1A, RAB3B, RAD51, RAG1, RALGAPA1, RAN, RAPGEF3, RAPGEF6, RASSF8, RB1, RBMXL1, RBSN, RC3H1, RCC2, RECK, REV3L, RGS20, RIMS3, RNF4, RNF44, RNGTT, RNPS1, RREB1, SCD5, SDCBP, SEMA3C, SERTAD4, SETD1A, SF3A1, SH3BP4, SH3RF3, SHLD2, SIPA1L2, SKA3, SKIC8, SLC10A7, SLC25A43, SLC35A4, SLC39A8, SLC39A9, SLC45A3, SLC46A1, SLC66A3, SLC6A9, SLC7A6OS, SLCO3A1, SLK, SNAP23, SNAP29, SNN, SPCS2, SPRY4, SRGAP1, SRSF10, ST6GAL1, SUN2, SUSD5, SVIP, TAF3, TANC2, TASOR, TBC1D12, TBXT, TCF12, TCF4, THBS1, THG1L, THRB, TIAM1, TIMP3, TLNRD1, TMEM169, TMEM185A, TMEM198, TMEM245, TMEM25, TOR1AIP1, TOX, TRAF2, TRDMT1, TRIM14, TRIM35, TRPS1, TRUB1, TSPAN15, TTC7A, TTLL12, TULP4, UBE2N, UBR1, UBXN2A, UPF1, UTP25, VAPB, VDR, VGLL4, VPS53, WASL, WDR35, WEE1, WLS, WSB2, YTHDC1, ZBTB33, ZBTB5, ZC3H7B, ZCRB1, ZDHHC21, ZFAND5, ZFP36, ZMYM2, ZNF181, ZNF207, ZNF25, ZNF275, ZNF385A, ZNF618, ZNF652, ZSCAN31

Column: DataSheet3.XLSX-Suppl_Table_3-Unnamed_5
Caption: of at least one seed complementary region for miR-221 in 602 genes (33.4%) (Table **S3**)  Targets with at least 1 complementary region to miR-221 seed  Click here for additional data file
Genes (115): ACADM, AKAP13, AP3B2, APOLD1, ARNT, ATAD2B, ATOSA, BAALC, BBC3, BEAN1, BMF, C1orf198, C2CD4A, CAMKK1, CAPN7, CCT5, CDKN1B, CDKN1C, CPNE8, CTCF, CUX2, DCAF12, DNAJB6, DPP8, DYNC1LI2, EIF3J, EIF5A2, ELOVL6, EOGT, ERBB4, ERCC4, ETS2, ETV3, FANCD2, FERMT2, FNDC3A, FOS, FYTTD1, GDF9, GDI2, GRIP2, GTF2E1, HECTD2, HIPK2, HNRNPH3, HOOK1, HOOK3, HSPA8, IKZF4, IRF2, ITGA9, ITPR2, KBTBD11, KBTBD8, KIAA1549, KIF14, LYNX1, MARVELD2, MBD2, MIA3, MICAL3, MIER3, MIS12, MRPS7, MYLIP, MYO10, MYOD1, NAA25, NOVA1, OSTM1, PARP9, PAXIP1, PCDHA11, PLCL2, PLEKHA2, PPIL1, PRAC1, PRUNE1, PTGER2, PYROXD1, RAB15, RAB18, RAD51, RALGAPA1, RCC2, RECK, RIMS3, RNF4, RREB1, SERTAD4, SHLD2, SLC39A8, SLC46A1, SNAP29, SPCS2, SUN2, TCF12, THBS1, TOX, TRAF2, TRDMT1, TRIM14, TRPS1, UBXN2A, VAPB, VDR, VGLL4, WDR35, WEE1, WSB2, ZNF181, ZNF25, ZNF275, ZNF385A, ZNF652
